Gene lists read by software from the paper's tables and supplementary files (Rummagene). Names were converted to human gene symbols, whatever the organism studied; row order is not kept.

Genes (1923): AADACL4, AADAT, AASS, ABAT, ABCA1, ABCA10, ABCA13, ABCA6, ABCA8, ABCA9, ABCD2, ABCG1, ABCG4, ABHD14A, ACACB, ACADL, ACAN, ACE, ACHE, ACKR1, ACKR3, ACKR4, ACOT11, ACOX2, ACP3, ACP5, ACSBG1, ACSF2, ACSM3, ACTB, ADAM11, ADAM12, ADAM22, ADAM23, ADAMTS12, ADAMTS20, ADAMTS3, ADAMTS4, ADAMTS5, ADAMTS6, ADAMTSL3, ADAMTSL4, ADD3, ADGRA2, ADGRL2, ADORA1, ADRA2A, ADSS1, AFAP1L2, AFF1, AGAP2, AGBL2, AGL, AGMO, AIF1L, AK5, AKAP12, AKAP7, ALAD, ALDH1A1, ALDH7A1, AMACR, AMD1, AMER1, AMOT, AMOTL1, AMPH, ANGPT1, ANGPTL5, ANGPTL7, ANK3, ANKRD18B, ANKRD20A1, ANKRD33B, ANKRD36, ANKRD36C, ANKRD44, ANKRD50, ANKRD6, ANLN, ANO3, ANP32E, ANXA9, AP1S3, AP3B2, APBA1, APBA2, APC, APCDD1, APCDD1L, APOBEC3B, APOE, APOL4, AQP3, AQP6, ARHGAP11A, ARHGAP15, ARHGAP19, ARHGAP31, ARHGAP33, ARHGAP42, ARHGAP6, ARHGDIB, ARHGEF10, ARHGEF16, ARHGEF26, ARHGEF3, ARHGEF35, ARHGEF39, ARHGEF4, ARHGEF6, ARID1A, ARID2, ARL15, ARL6IP1, ARNT2, ARRB1, ARSB, ARSL, ASAP3, ASB2, ASB9, ASF1B, ASIC1, ASPA, ASPM, ASRGL1, ASTN1, ATAD2, ATAD5, ATOH8, ATP10B, ATP2A1, ATP6V1G2, ATP8B3, ATRIP, ATRX, AUNIP, AURKA, AURKB, AVPR1A, AZGP1, B3GALT1, B3GALT2, B3GNT7, B4GALNT3, B4GALT5, BAALC, BACE2, BAIAP3, BARD1, BCAM, BCHE, BCL2A1, BCL6B, BCL9, BEAN1, BEND5, BICD1, BIRC5, BLACAT1, BLM, BMP8A, BNC2, BOC, BORA, BRCA2, BRI3BP, BRIP1, BRME1, BRMS1L, BRSK2, BRWD3, BSN, BTBD16, BUB1, BUB1B, BZW2, C14orf132, C18orf54, C1QL1, C1QL4, C1QTNF2, C1QTNF3, C1orf21, C1orf54, C21orf58, C22orf15, C2orf81, C3orf52, C3orf70, C5, CA12, CACNB4, CADM3, CADM4, CALM3, CALML4, CAMK2B, CAMK4, CAND2, CAPN3, CAPS, CARNS1, CASP8AP2, CBX3, CBX5, CCDC102A, CCDC121, CCDC138, CCDC14, CCDC15, CCDC18, CCDC34, CCDC74B, CCDC77, CCDC80, CCDC88A, CCN5, CCNA2, CCNB1, CCNB2, CCNE1, CCNE2, CCNF, CCP110, CCR1, CCSAP, CD101, CD109, CD200, CD302, CD37, CD59, CD74, CD83, CDC20, CDC25A, CDC25B, CDC25C, CDC42BPG, CDC45, CDC7, CDCA2, CDCA3, CDCA4, CDCA5, CDCA7, CDCA7L, CDCA8, CDH11, CDH24, CDHR2, CDHR5, CDK1, CDK18, CDK19, CDK2, CDKN1C, CDKN3, CDT1, CELF2, CELF5, CELSR2, CEMIP2, CEND1, CENPA, CENPC, CENPE, CENPF, CENPH, CENPI, CENPK, CENPL, CENPM, CENPN, CENPO, CENPP, CENPQ, CENPU, CENPW, CEP128, CEP135, CEP152, CEP170, CEP192, CEP295, CEP55, CEP68, CEP72, CEP76, CEP78, CEP97, CERS1, CERS4, CERS6, CERT1, CFH, CFI, CHAC2, CHADL, CHAF1A, CHAF1B, CHAMP1, CHD3, CHD6, CHD7, CHD9, CHEK1, CHEK2, CHL1, CHML, CHN1, CHRDL1, CHRM4, CHRNA5, CHRNE, CHST2, CHST6, CHST9, CHSY3, CHTF18, CIART, CIB2, CIDEC, CIITA, CILK1, CIP2A, CIT, CKAP2, CKAP2L, CKAP5, CKB, CKS2, CLDN11, CLDN18, CLDN2, CLEC18A, CLPSL2, CLSPN, CMTM1, CMTM5, CNFN, CNIH2, CNP, CNPY4, CNR1, CNR2, CNTF, CNTN1, CNTN2, CNTNAP1, CNTNAP3, CNTNAP3B, CNTNAP3C, CNTRL, COBL, COL11A1, COL11A2, COL12A1, COL13A1, COL14A1, COL18A1, COL19A1, COL1A1, COL22A1, COL2A1, COL4A1, COL4A2, COL4A5, COL5A3, COL8A1, COL9A1, COL9A2, COLGALT2, COQ8A, CORO1A, CORO1C, CORO6, CP, CPE, CPEB3, CPED1, CPLANE1, CPN1, CPNE2, CPQ, CPS1, CRACD, CRB2, CREB5, CRISPLD1, CRISPLD2, CRYBG1, CRYL1, CSGALNACT1, CSPG5, CSRNP3, CSRP1, CSRP2, CT55, CTF1, CTNNA3, CTNNBIP1, CTSC, CTSH, CTSK, CTSV, CTXND1, CUBN, CXXC4, CYB5R2, CYBRD1, CYP3A5, CYP4X1, CYP7B1, CYTL1, DAAM2, DAB1, DACT3, DAPK2, DAPL1, DBF4, DBF4B, DBNDD1, DBP, DCC, DCHS1, DCHS2, DCK, DCLRE1B, DCN, DCT, DDAH2, DDI2, DDIAS, DDN, DEFB107B, DENND2A, DENND2B, DENND5B, DEPDC1, DEPDC1B, DEPTOR, DGAT2, DHFR, DHTKD1, DIAPH3, DIO2, DIPK1B, DIPK2A, DISC1, DISP1, DISP2, DLGAP5, DLK2, DLX5, DLX6, DMD, DMRT2, DNA2, DNAAF1, DNAH10, DNAH9, DNAJB7, DNALI1, DNM3, DNMBP, DNMT1, DNMT3B, DOC2A, DOCK1, DOCK10, DOCK4, DOCK7, DOK6, DPF1, DPT, DPY19L2, DPYD, DRC11, DSC2, DSCC1, DSN1, DTL, DUSP1, DUSP10, DUSP2, DUSP6, DUSP9, DZIP3, E2F1, E2F2, E2F8, EBF3, ECM1, ECT2, EDNRB, EEA1, EEIG2, EEPD1, EFCAB3, EFCAB5, EFCC1, EFEMP1, EFNB3, EFR3B, EGFLAM, EGLN3, EGR1, EGR2, EGR3, EHF, ELK3, ELOVL2, EMB, EME1, ENAH, ENC1, ENOX1, ENPP1, ENPP2, ENPP3, ENPP5, EPB41L1, EPB41L2, EPB41L4B, EPCIP, EPHA3, EPHB1, EPHB3, EPS8L2, ERBB3, ERBB4, ERCC6L, ESCO2, ESPL1, ESPN, ESPNL, ESR2, ESRRG, ETV1, EVPL, EXO1, EXOC3L2, EXTL1, EYS, F2RL1, F5, FAABTP, FABP6, FABP7, FAM110A, FAM111A, FAM111B, FAM117B, FAM131B, FAM135B, FAM13C, FAM167B, FAM168A, FAM169A, FAM171A2, FAM184B, FAM222A, FAM78B, FAM81A, FANCA, FANCB, FANCD2, FANCI, FANCM, FAP, FAR2, FARP1, FARP2, FAT3, FAT4, FAXDC2, FBLN1, FBLN7, FBN1, FBXL7, FBXO2, FBXO41, FBXO5, FBXO7, FCER1G, FCGR2A, FEN1, FES, FFAR1, FFAR3, FGD4, FGD6, FGF1, FGF10, FGF12, FGF5, FGFR3, FGFR4, FGFRL1, FGL2, FHDC1, FHOD3, FIGNL1, FIRRM, FKBP1B, FLRT3, FLT1, FMNL2, FMNL3, FNBP1L, FNDC5, FNIP2, FNTB, FOLR1, FOS, FOSB, FOXA3, FOXL3, FOXM1, FOXO3B, FOXRED2, FREM1, FREM2, FRMD4B, FRMD6, FRMPD3, FRRS1, FSCN1, FSD1, FSTL1, FXYD1, FXYD3, FXYD7, FZD1, FZD8, G2E3, GAB1, GAB2, GAB3, GABPA, GABPB2, GAD1, GAL3ST4, GALNT11, GALNT2, GAP43, GARNL3, GAS1, GAS2L3, GAS7, GASK1B, GATM, GBP2, GBP4, GCHFR, GCNT2, GDF1, GDF11, GEN1, GFAP, GFRA1, GFRA2, GGH, GHR, GIMAP2, GINS1, GINS2, GINS3, GINS4, GIPC3, GJA5, GJB1, GJC3, GLCCI1, GLDC, GLI3, GLMN, GLT8D2, GNB4, GNG12, GNG2, GNG7, GNPTAB, GOLGA8M, GOLGA8O, GOLGA8S, GOLM1, GP1BA, GPC6, GPLD1, GPM6B, GPNMB, GPR137B, GPR137C, GPR153, GPR155, GPR156, GPR158, GPR162, GPR37, GPR37L1, GPR55, GPR62, GPRASP2, GPRC5B, GPRIN3, GPX3, GRAMD1B, GRAMD1C, GRAMD2B, GRIA2, GRIK2, GRIK3, GRIN2A, GRIN2B, GRIN2D, GRM8, GSN, GSTA4, GSTM2, GTSE1, GVQW3, GXYLT2, H2AC11, H2AC20, H2AX, H2AZ2, H2BC15, H2BC4, H2BC8, H2BW2, H3-5, HACD4, HADH, HAND2, HAP1, HAPLN1, HAPLN3, HAS2, HASPIN, HAUS8, HCFC2, HEG1, HELLS, HEPN1, HES1, HEXB, HEY2, HFE, HGF, HHIP, HIVEP3, HJURP, HLA-DMA, HLA-DMB, HLA-DOA, HLA-DOB, HLA-DPA1, HLA-DPB1, HLA-DQA1, HLA-DRA, HLA-DRB5, HLF, HLTF, HMCN1, HMG20A, HMGB1, HMGB2, HMGB3, HMGCR, HMGN5, HMMR, HNRNPA1, HOXA11, HOXA13, HOXA3, HOXA4, HOXA6, HOXB13, HOXD1, HPGD, HPN, HPS5, HR, HROB, HSD17B11, HSFX2, HSPA12A, HSPA12B, HSPG2, HTR2A, HTR2B, HYDIN, HYLS1, ICA1L, ID2, ID3, ID4, IDH2, IFIT2, IFNE, IFT81, IGF2BP3, IGFBP5, IGFBP7, IGFLR1, IGSF11, IGSF3, IKZF2, IL12A, IL17B, IL17RB, IL17RD, IL17RE, IL1R1, IL22RA1, IL3RA, IMPG2, INAVA, INCENP, INHBA, INKA2, INMT, INPP5F, IQGAP2, IQGAP3, IQSEC1, IRX3, ISL1, ITGA2, ITGA2B, ITGA4, ITGA9, ITGB2, ITGB3, ITGB4, ITIH6, ITPK1, ITPKB, ITPR2, ITPRID2, ITPRIPL1, ITSN1, JAZF1, JCAD, JMJD1C, JPH1, JPT1, KAT2B, KCNA2, KCNAB3, KCND1, KCNG3, KCNIP3, KCNIP4, KCNJ10, KCNJ3, KCNK5, KCNMB4, KCTD3, KDM3B, KIAA0586, KIAA1328, KIAA1549L, KIAA1671, KIF11, KIF13A, KIF14, KIF15, KIF18A, KIF18B, KIF20A, KIF20B, KIF22, KIF23, KIF24, KIF26B, KIF2C, KIF4A, KIFBP, KIFC1, KIRREL1, KIRREL2, KIRREL3, KIT, KLF12, KLHDC8A, KLHL11, KLHL13, KLHL27, KLHL3, KLLN, KNL1, KNSTRN, KNTC1, KPNA2, KREMEN1, KREMEN2, KRT14, KRT6B, LAD1, LAMA4, LAMB1, LAMC1, LANCL2, LAPTM5, LARGE1, LASP1NB, LAT2, LBR, LCTL, LDLRAD2, LDLRAD3, LDLRAD4, LEF1, LEMD1, LEPR, LFNG, LGI3, LGI4, LGR4, LHX2, LHX9, LIFR, LIG1, LIMD1, LIMD2, LIN9, LIPH, LLGL2, LMCD1, LMNB1, LMNB2, LMO7, LMTK1, LNX1, LOC122539214, LOC127814297, LOC389831, LOXL2, LOXL4, LPAR1, LPAR6, LPCAT2, LPL, LRATD2, LRCH2, LRFN1, LRP1B, LRP2, LRP4, LRRC15, LRRC17, LRRC20, LRRC46, LRRC8C, LRRK2, LRRTM2, LRRTM4, LSAMP, LSR, LTBP2, LUM, LUZP1, LUZP2, LYNX1-SLURP2, LYPD1, LYPD3, LYPD6, LYST, LZTS1, MACIR, MACROD2, MAD2L1, MAF, MAGI1, MAGI3, MAML2, MAML3, MAMSTR, MAN1C1, MAOB, MAP2, MAP2K6, MAP3K1, MAPK10, MARCKS, MARCKSL1, MARVELD1, MASP2, MAST1, MAST4, MATN2, MBNL3, MBOAT1, MBP, MCC, MCM10, MCM2, MCM3, MCM4, MCM5, MCM6, MCM7, MCM8, MCOLN2, MCTP1, MEF2C, MEGF10, MEGF8, MEGF9, MEIS1, MELK, MEX3B, MGAM2, MGAT5B, MGP, MICAL3, MIMS1, MIS18A, MIS18BP1, MITF, MKI67, MLLT11, MMP11, MMP15, MMP16, MMP2, MMP8, MND1, MNMIP1, MNS1, MOG, MOXD1, MPDZ, MPHOSPH9, MPP2, MPZ, MRAP2, MRC2, MREG, MRTFB, MSH5, MSI2, MTBP, MTCL1, MTCL2, MTFR2, MVB12B, MXD3, MXRA5, MYB, MYBL1, MYBL2, MYCL, MYCN, MYH10, MYH11, MYH14, MYLIP, MYLK, MYO10, MYO3B, MYO5A, MYO5C, MYORG, MYRF, MYRIP, NACAD, NAGA, NAPEPLD, NAV1, NAV2, NAV3, NBPF10, NCALD, NCAM2, NCAPD2, NCAPD3, NCAPG, NCAPG2, NCAPH, NCK2, NCKAP5, NCOA2, NCOR2, NDC80, NDE1, NDRG2, NDRG4, NDST3, NECTIN3, NEDD9, NEGR1, NEIL3, NEK2, NEK6, NEMP1, NEMP2, NES, NEURL1B, NFATC1, NFATC2, NFIA, NHSL1, NID1, NID2, NIN, NINJ2, NIPAL1, NKAIN2, NKAIN3, NKX2-3, NLGN1, NLGN3, NLGN4X, NMB, NME1-NME2, NME4, NMU, NNT, NODAL, NOS1AP, NOSTRIN, NOTCH1, NOTCH2, NOTCH3, NOVA2, NPAT, NPIPB9, NPR3, NPY1R, NR1D2, NR2F2, NRCAM, NREP, NRG2, NRGN, NRM, NRXN3, NSD2, NTM, NTN3, NTRK2, NTSR1, NUCKS1, NUF2, NUP160, NUSAP1, NUTM2A, NUTM2G, NXN, NXPH3, NYAP1, NYNRIN, ODAD3, OGFRL1, OIP5, OLFML2A, OLFML2B, OLFML3, OLIG1, OPCML, OPHN1, OPRD1, ORC1, OSBPL1A, OSR1, OTUD7A, OTX1, OXTR, P2RX7, P2RY1, P2RY12, PABPC5, PACSIN2, PADI3, PAFAH1B3, PAG1, PAGE5, PAK1, PAK3, PALM, PALM3, PAQR8, PARD6G, PARP1, PARPBP, PAX3, PAX9, PBK, PBLD, PBX3, PCBP4, PCDH10, PCDH18, PCDH20, PCDH7, PCDH9, PCDHA2, PCDHA3, PCDHA5, PCDHA6, PCDHA7, PCDHB10, PCDHB12, PCDHB13, PCDHB14, PCDHB16, PCDHB3, PCDHB4, PCDHB5, PCDHB7, PCDHB8, PCDHGA1, PCDHGA5, PCDHGA6, PCDHGA9, PCDHGB3, PCDHGC4, PCDHGC5, PCLAF, PCNA, PCNT, PCOLCE, PCOLCE2, PCSK1, PCSK5, PCTP, PCYT1B, PDE4B, PDE7B, PDGFD, PDGFRA, PDS5B, PDZD7, PDZRN3, PECR, PEG10, PEG3, PER2, PER3, PEX5L, PFKFB3, PFKFB4, PGAP1, PGCKA1, PGF, PGM2L1, PGM5, PHACTR2, PHF19, PHF21B, PHIP, PHLDB1, PHLPP1, PHTF2, PIANP, PIAS1, PIF1, PIK3IP1, PIK3R1, PIK3R3, PIMREG, PITPNM2, PKMYT1, PKNOX2, PLBD1, PLCB1, PLCD3, PLCE1, PLCH1, PLCL1, PLEKHB1, PLEKHG2, PLEKHG3, PLEKHG5, PLEKHH1, PLEKHS1, PLGLB2, PLK1, PLK2, PLK4, PLLP, PLP1, PLPPR5, PLS3, PLSCR4, PLXND1, PMEPA1, PMP2, PNPLA7, POC1A, POC1B-GALNT4, PODNL1, PODXL, POGLUT3, POLA1, POLA2, POLE, POLE2, POLH, POLK, POLQ, POP1, POU3F2, PPAN-P2RY11, PPFIA4, PPP1R1B, PPP1R3C, PPP2R2B, PRC1, PRDM16, PRELP, PREX1, PRICKLE1, PRICKLE2, PRICKLE4, PRIM1, PRIMA1, PRKCD, PRKD1, PRKD3, PRKDC, PROS1, PRR11, PRR16, PRR5L, PRRT2, PRRT3, PRSS3, PRSS33, PRSS35, PRTG, PSMA8, PSMC3IP, PSRC1, PTCH1, PTGER4, PTGES, PTGFRN, PTN, PTPN13, PTPRJ, PTPRZ1, PTTG1, PXDN, PXYLP1, PYGL, PYROXD2, QPRT, RAB15, RAB3B, RAB7B, RAC3, RACGAP1, RAD18, RAD21, RAD51, RAD51AP1, RAD54B, RAD54L, RAG1, RAI1, RAMP1, RAMP2, RAP2A, RAPGEF4, RARB, RASA3, RASA4, RASAL1, RASEF, RASGEF1B, RASSF2, RASSF5, RBL1, RBM46, RBMS2, RBMS3, RCAN2, RCAN3, RCBTB2, RCCD1, RCOR2, RCVRN, RDM1, RDX, RECK, RECQL4, REEP2, REL, RELL1, RERE, REV3L, REXO5, RFC2, RFC3, RFC5, RFTN1, RFWD3, RFX7, RGL1, RGMA, RGPD6, RGS12, RGS4, RGS9, RGS9BP, RHBDL2, RHOBTB1, RHOBTB2, RHOJ, RHOU, RHPN2, RIMBP3C, RIN2, RIPOR2, RLBP1, RMI1, RMI2, RNASE1, RNASEH2A, RND2, RNF103-CHMP3, RNF125, RNF130, RNF144A, RNF145, RNF150, RNF152, RNF157, RNF182, RNF39, RNF43, ROBO1, ROCK2, ROPN1, ROPN1B, RPL36A-HNRNPH2, RPP25, RPS6KA5, RRAGB, RRM1, RRM2, RSPH9, RTKN2, RTL8B, RTN1, RTTN, RUBCNL, RUMY1, RUMY2, RUMY3, RUMY4, RUNDC3B, RUNX3, RXRG, S100A1, S100A13, S100B, S1PR5, SAA1, SACK1D, SACS, SALL2, SAMD11, SAMD15, SAMD4A, SAPCD1, SAPCD2, SARDH, SASH1, SASS6, SAT1, SAXO3, SBK1, SCARA3, SCARA5, SCARB2, SCD5, SCEL, SCFD2, SCHIP1, SCIN, SCN1B, SCN2A, SCN3A, SCN8A, SCRG1, SCUBE3, SDC1, SDC3, SDK1, SEC31B, SECISBP2L, SELENBP1, SELENON, SELENOP, SELL, SELPLG, SEMA3B, SEMA3G, SEMA4G, SEMA5A, SEMA6A, SEMA6B, SEMA6D, SEMA7A, SEPTIN11, SEPTIN4, SEPTIN8, SERF1A, SERPINA3, SERPINA5, SESN3, SESTD1, SFN, SFT2D3, SGCA, SGCD, SGK1, SGK3, SGO1, SGO2, SH3BGRL, SH3BP2, SH3D19, SH3PXD2A, SHANK3, SHC2, SHC3, SHC4, SHCBP1, SHF, SHISA7, SHMT1, SHPRH, SHROOM2, SHROOM4, SHTN1, SIRPA, SIRT4, SKA1, SKA2, SKA3, SKI, SKP2, SLAIN1, SLC12A2, SLC16A2, SLC16A8, SLC18A1, SLC22A17, SLC24A2, SLC25A10, SLC26A2, SLC26A4, SLC29A1, SLC30A2, SLC35F1, SLC35F3, SLC38A11, SLC38A3, SLC40A1, SLC44A1, SLC4A4, SLC4A8, SLC5A4, SLC5A9, SLCO1A2, SLIT3, SLITRK3, SLITRK5, SMARCA1, SMC1A, SMC2, SMC4, SMTN, SMYD1, SNAI1, SNAI2, SNAP25, SNCAIP, SNED1, SNN, SNX1, SNX10, SNX32, SOBP, SOD3, SORBS1, SORBS2, SORD, SOWAHA, SOX10, SOX2, SOX4, SOX5, SOX6, SOX8, SPAG5, SPARC, SPATA13, SPATA22, SPATA6, SPATA9, SPC24, SPC25, SPDL1, SPDYE10, SPDYE16, SPICE1, SPIN2B, SPIN4, SPINK5, SPINT1, SPOCK1, SPOCK3, SPON2, SPP1, SPRED1, SPRED2, SPRY4, SPSB1, SPTAN1, SPTBN1, SRPX, SRPX2, SSBP2, SSH2, ST3GAL5, ST8SIA1, ST8SIA4, ST8SIA5, STAC2, STAG2, STAG3, STARD5, STARD8, STARD9, STC1, STIL, STK26, STK32B, STKLD1, STMN1, STMN3, STON1, STRIP2, STS, STX1B, STXBP5L, SUCLG2, SUFU, SULF2, SULT1A4, SUSD2, SUSD4, SUSD5, SUV39H1, SUV39H2, SVIL, SYCE2, SYNE2, SYNE3, SYNM, SYNPO2, SYTL4, SYTL5, TAB3, TACC3, TAMALIN, TANC1, TANC2, TBC1D10C, TBC1D16, TBC1D30, TBX2, TBX4, TBXAS1, TCAF1, TCAF2, TCAP, TCF12, TCF19, TCF4, TCF7L1, TCF7L2, TCN1, TDP1, TEAD1, TEDC2, TEF, TENM1, TENT5A, TENT5C, TEP1, TERT, TES, TET1, TF, TFAP2E, TGDS, TGFA, TGFB3, TGFBI, TGFBR3, THEM4, THRA, TIAM1, TICRR, TIE1, TIMELESS, TIMP2, TIPE1, TK1, TLE2, TLE6, TLL2, TLR1, TLR5, TLX1, TMCC2, TMEM100, TMEM106C, TMEM107, TMEM108, TMEM117, TMEM131L, TMEM132A, TMEM144, TMEM171, TMEM190, TMEM212, TMEM229B, TMEM237, TMEM255A, TMEM52, TMEM64, TMEM86A, TMEM98, TMOD2, TMPO, TMPRSS15, TMPRSS2, TMSB15B, TMT1A, TMT1B, TNFRSF11A, TNFRSF21, TNFSF10, TNIK, TNS1, TNS2, TONSL, TOP2A, TOPBP1, TOX3, TP53I11, TP53I3, TP73, TPD52L1, TPH1, TPPP3, TPX2, TRAF3IP3, TRAIP, TRAK1, TRERF1, TRHDE, TRIB1, TRIB2, TRIL, TRIM59, TRIM6, TRIM63, TRIM9, TRIP13, TRO, TROAP, TRPC3, TRPM8, TRPV4, TSHZ1, TSHZ2, TSPAN13, TSPAN14, TSPAN15, TSPOAP1, TSSK4, TTC23L, TTC28, TTC39A, TTF2, TTK, TTPA, TTYH1, TTYH2, TUB, TUBA1A, TUBA1B, TUBA1C, TUBA3C, TUBA4A, TUBA8, TUBB, TUBB1, TUBB2A, TUBB2B, TUBB3, TUBB4A, TUBB4B, TUBB6, TXNDC16, TYMS, UACA, UBE2C, UBE2T, UBR7, UBXN2A, UCN2, UHRF1, UNC5C, UNC5D, UNC80, UNG, UPK3B, URGCP-MRPS24, USH2A, USP37, USP51, UTRN, VANGL2, VASH1, VASH2, VAX1, VCAN, VGLL3, VGLL4, VIT, VPS37B, VRK1, VWA5A, VWCE, WDHD1, WDR17, WDR62, WDR76, WDR91, WEE1, WNK4, WSCD1, WWP2, WWTR1, XKR5, XRCC2, YPEL1, YPEL2, YPEL4, ZBED6, ZBP1, ZBTB18, ZBTB20, ZC3H11B, ZCCHC24, ZEB1, ZEB2, ZFAND4, ZFTA, ZGRF1, ZHX3, ZKSCAN1, ZMYM1, ZMYM3, ZNF124, ZNF180, ZNF208, ZNF221, ZNF233, ZNF253, ZNF257, ZNF273, ZNF367, ZNF37A, ZNF385D, ZNF43, ZNF431, ZNF436, ZNF443, ZNF445, ZNF491, ZNF492, ZNF503, ZNF519, ZNF536, ZNF551, ZNF559-ZNF177, ZNF587, ZNF618, ZNF66, ZNF678, ZNF695, ZNF703, ZNF704, ZNF714, ZNF724, ZNF730, ZNF81, ZNF829, ZNF85, ZNF892, ZNF90, ZNF92, ZNF93, ZSWIM6, ZWILCH, ZWINT, ZXDA, ZYG11A
Column: JCMM-27-1806-s003.xls-TM_vs_CTR_DN-Gene_id
Caption: S3. In addition, 1681 upregulated and 2510 downregulated genes were identified under ER stress(Table **S4**)  Table S4  Click here for additional data file

Genes (1926): AADACL4, AADAT, AASS, ABAT, ABCA1, ABCA10, ABCA13, ABCA6, ABCA8, ABCA9, ABCD2, ABCG1, ABCG4, ABHD14A, ACACB, ACADL, ACAN, ACE, ACHE, ACKR1, ACKR3, ACKR4, ACOT11, ACOX2, ACP3, ACP5, ACSBG1, ACSF2, ACSM3, ACTB, ADAM11, ADAM12, ADAM22, ADAM23, ADAMTS12, ADAMTS20, ADAMTS3, ADAMTS4, ADAMTS5, ADAMTS6, ADAMTSL3, ADAMTSL4, ADD3, ADGRA2, ADGRL2, ADORA1, ADRA2A, ADSS1, AFAP1L2, AFF1, AGAP2, AGBL2, AGL, AGMO, AIF1L, AK5, AKAP12, AKAP7, ALAD, ALDH1A1, ALDH7A1, AMACR, AMD1, AMER1, AMOT, AMOTL1, AMPH, ANGPT1, ANGPTL5, ANGPTL7, ANK3, ANKRD18B, ANKRD20A1, ANKRD33B, ANKRD36, ANKRD36C, ANKRD44, ANKRD50, ANKRD6, ANLN, ANO3, ANP32E, ANXA9, AP1S3, AP3B2, APBA1, APBA2, APC, APCDD1, APCDD1L, APOBEC3B, APOE, APOL4, AQP3, AQP6, ARHGAP11A, ARHGAP11B, ARHGAP15, ARHGAP19, ARHGAP31, ARHGAP33, ARHGAP42, ARHGAP6, ARHGDIB, ARHGEF10, ARHGEF16, ARHGEF26, ARHGEF3, ARHGEF35, ARHGEF39, ARHGEF4, ARHGEF6, ARID1A, ARID2, ARL15, ARL6IP1, ARNT2, ARRB1, ARSB, ARSL, ASAP3, ASB2, ASB9, ASF1B, ASIC1, ASPA, ASPM, ASRGL1, ASTN1, ATAD2, ATAD5, ATOH8, ATP10B, ATP2A1, ATP6V1G2, ATP8B3, ATRIP, ATRX, AUNIP, AURKA, AURKB, AVPR1A, AZGP1, B3GALT1, B3GALT2, B3GNT7, B4GALNT3, B4GALT5, BAALC, BACE2, BAIAP3, BARD1, BCAM, BCHE, BCL2A1, BCL6B, BCL9, BEAN1, BEND5, BICD1, BIRC5, BLACAT1, BLM, BMP8A, BNC2, BOC, BORA, BRCA2, BRI3BP, BRIP1, BRME1, BRMS1L, BRSK2, BRWD3, BSN, BTBD16, BTBD8, BUB1, BUB1B, BZW2, C14orf132, C18orf54, C1QL1, C1QL4, C1QTNF2, C1QTNF3, C1orf21, C1orf54, C21orf58, C22orf15, C2orf81, C3orf52, C3orf70, C5, CA12, CACNB4, CADM3, CADM4, CALM3, CALML4, CAMK2B, CAMK4, CAND2, CAPN3, CAPS, CARNS1, CASP8AP2, CBX3, CBX5, CCDC102A, CCDC121, CCDC138, CCDC14, CCDC15, CCDC18, CCDC34, CCDC39, CCDC74B, CCDC77, CCDC80, CCDC88A, CCN5, CCNA2, CCNB1, CCNB2, CCNE1, CCNE2, CCNF, CCP110, CCR1, CCSAP, CD101, CD109, CD200, CD302, CD37, CD59, CD74, CD83, CDC20, CDC25A, CDC25B, CDC25C, CDC42BPG, CDC45, CDC7, CDCA2, CDCA3, CDCA4, CDCA5, CDCA7, CDCA7L, CDCA8, CDH11, CDH24, CDHR2, CDHR5, CDK1, CDK18, CDK19, CDK2, CDKN1C, CDKN3, CDT1, CELF2, CELF5, CELSR2, CEMIP2, CEND1, CENPA, CENPC, CENPE, CENPF, CENPH, CENPI, CENPK, CENPL, CENPM, CENPN, CENPO, CENPP, CENPQ, CENPU, CENPW, CEP128, CEP135, CEP152, CEP170, CEP192, CEP295, CEP55, CEP68, CEP72, CEP76, CEP78, CEP97, CERS1, CERS4, CERS6, CERT1, CFH, CFI, CHAC2, CHADL, CHAF1A, CHAF1B, CHAMP1, CHD3, CHD6, CHD7, CHD9, CHEK1, CHEK2, CHL1, CHML, CHN1, CHRDL1, CHRM4, CHRNA5, CHRNE, CHST2, CHST6, CHST9, CHSY3, CHTF18, CIART, CIB2, CIDEC, CIITA, CILK1, CIP2A, CIT, CKAP2, CKAP2L, CKAP5, CKB, CKS2, CLDN11, CLDN18, CLDN2, CLEC18A, CLPSL2, CLSPN, CMTM1, CMTM5, CNFN, CNIH2, CNP, CNPY4, CNR1, CNR2, CNTF, CNTN1, CNTN2, CNTNAP1, CNTNAP3, CNTNAP3B, CNTRL, COBL, COL11A1, COL11A2, COL12A1, COL13A1, COL14A1, COL18A1, COL19A1, COL1A1, COL22A1, COL2A1, COL4A1, COL4A2, COL4A5, COL5A3, COL8A1, COL9A1, COL9A2, COLGALT2, COQ8A, CORO1A, CORO1C, CORO6, CP, CPE, CPEB3, CPED1, CPLANE1, CPN1, CPNE2, CPQ, CPS1, CRACD, CRB2, CREB5, CRISPLD1, CRISPLD2, CRYBG1, CRYL1, CSGALNACT1, CSPG5, CSRNP3, CSRP1, CSRP2, CT55, CTAGE4, CTF1, CTNNA3, CTNNBIP1, CTSC, CTSH, CTSK, CTSV, CTXND1, CUBN, CXXC4, CYB5R2, CYBRD1, CYP3A5, CYP4X1, CYP7B1, CYTL1, DAAM2, DAB1, DACT3, DAPK2, DAPL1, DBF4, DBF4B, DBNDD1, DBP, DCC, DCHS1, DCHS2, DCK, DCLRE1B, DCN, DCT, DDAH2, DDI2, DDIAS, DDN, DEFB107B, DENND2A, DENND2B, DENND5B, DEPDC1, DEPDC1B, DEPTOR, DGAT2, DHFR, DHTKD1, DIAPH3, DIO2, DIPK1B, DIPK2A, DISC1, DISP1, DISP2, DLGAP5, DLK2, DLX5, DLX6, DMD, DMRT2, DNA2, DNAAF1, DNAH10, DNAH9, DNAJB7, DNALI1, DNM3, DNMBP, DNMT1, DNMT3B, DOC2A, DOCK1, DOCK10, DOCK4, DOCK7, DOK6, DPF1, DPT, DPY19L2, DPYD, DRC11, DSC2, DSCC1, DSN1, DTL, DUSP1, DUSP10, DUSP2, DUSP6, DUSP9, DZIP3, E2F1, E2F2, E2F8, EBF3, ECM1, ECT2, EDNRB, EEA1, EEIG2, EEPD1, EFCAB3, EFCAB5, EFCC1, EFEMP1, EFNB3, EFR3B, EGFLAM, EGLN3, EGR1, EGR2, EGR3, EHF, ELK3, ELOVL2, EMB, EME1, ENAH, ENC1, ENOX1, ENPP1, ENPP2, ENPP3, ENPP5, EPB41L1, EPB41L2, EPB41L4B, EPCIP, EPHA3, EPHB1, EPHB3, EPS8L2, ERBB3, ERBB4, ERCC6L, ESCO2, ESPL1, ESPN, ESPNL, ESR2, ESRRG, ETV1, EVPL, EXO1, EXOC3L2, EXTL1, EYS, F2RL1, F5, FAABTP, FABP6, FABP7, FAM110A, FAM111A, FAM111B, FAM117B, FAM131B, FAM135B, FAM13C, FAM167B, FAM168A, FAM169A, FAM171A2, FAM184B, FAM222A, FAM78B, FAM81A, FANCA, FANCB, FANCD2, FANCI, FANCM, FAP, FAR2, FARP1, FARP2, FAT3, FAT4, FAXDC2, FBLN1, FBLN7, FBN1, FBXL7, FBXO2, FBXO41, FBXO5, FBXO7, FCER1G, FCGR2A, FEN1, FES, FFAR1, FFAR3, FGD4, FGD6, FGF1, FGF10, FGF12, FGF5, FGFR3, FGFR4, FGFRL1, FGL2, FHDC1, FHOD3, FIGNL1, FIRRM, FKBP1B, FLRT3, FLT1, FMNL2, FMNL3, FNBP1L, FNDC5, FNIP2, FNTB, FOLR1, FOS, FOSB, FOXA3, FOXM1, FOXO3B, FOXRED2, FREM1, FREM2, FRMD4B, FRMD6, FRMPD3, FRRS1, FSCN1, FSD1, FSTL1, FXYD1, FXYD3, FXYD7, FZD1, FZD8, G2E3, GAB1, GAB2, GAB3, GABPA, GABPB2, GAD1, GAL3ST4, GALNT11, GALNT2, GAP43, GARNL3, GAS1, GAS2L3, GAS7, GASK1B, GATM, GBP2, GBP4, GCHFR, GCNT2, GDF1, GDF11, GEN1, GFAP, GFRA1, GFRA2, GGH, GHR, GIMAP2, GINS1, GINS2, GINS3, GINS4, GIPC3, GJA5, GJB1, GJC3, GLCCI1, GLDC, GLI3, GLMN, GLT8D2, GNB4, GNG12, GNG2, GNG7, GNPTAB, GOLGA8M, GOLGA8O, GOLGA8S, GOLM1, GP1BA, GPC6, GPLD1, GPM6B, GPNMB, GPR137B, GPR137C, GPR153, GPR155, GPR156, GPR158, GPR162, GPR37, GPR37L1, GPR55, GPR62, GPRASP2, GPRC5B, GPRIN3, GPX3, GRAMD1B, GRAMD1C, GRAMD2B, GRIA2, GRIK2, GRIK3, GRIN2A, GRIN2B, GRIN2D, GRM8, GSN, GSTA4, GSTM2, GTSE1, GXYLT2, H2AC11, H2AC20, H2AX, H2AZ2, H2BC15, H2BW2, H3-5, HACD4, HADH, HAND2, HAP1, HAPLN1, HAPLN3, HAS2, HASPIN, HAUS8, HCFC2, HEG1, HELLS, HEPN1, HES1, HEXB, HEY2, HFE, HGF, HHIP, HIVEP3, HJURP, HLA-DMA, HLA-DMB, HLA-DOA, HLA-DOB, HLA-DPA1, HLA-DPB1, HLA-DQA1, HLA-DRA, HLA-DRB5, HLF, HLTF, HMCN1, HMG20A, HMGB1, HMGB2, HMGB3, HMGCR, HMGN5, HMMR, HNRNPA1, HOXA11, HOXA13, HOXA3, HOXA4, HOXA6, HOXB13, HOXD1, HPGD, HPN, HPS5, HR, HROB, HSD17B11, HSFX2, HSPA12A, HSPA12B, HSPG2, HTR2A, HTR2B, HYDIN, HYLS1, ICA1L, ID2, ID3, ID4, IDH2, IFIT2, IFNE, IFT81, IGF2BP3, IGFBP5, IGFBP7, IGFLR1, IGSF11, IGSF3, IKZF2, IL12A, IL17B, IL17RB, IL17RD, IL17RE, IL1R1, IL22RA1, IL3RA, IMPG2, INAVA, INCENP, INHBA, INKA2, INMT, INPP5F, IQGAP2, IQGAP3, IQSEC1, IRX3, ISL1, ITGA2, ITGA2B, ITGA4, ITGA9, ITGB2, ITGB3, ITGB4, ITIH6, ITPK1, ITPKB, ITPR2, ITPRID2, ITPRIPL1, ITSN1, JAZF1, JCAD, JMJD1C, JPH1, JPT1, KAT2B, KCNA2, KCNAB3, KCND1, KCNG3, KCNIP3, KCNIP4, KCNJ10, KCNJ3, KCNK5, KCNMB4, KCTD3, KDM3B, KIAA0586, KIAA1328, KIAA1549L, KIAA1671, KIF11, KIF13A, KIF14, KIF15, KIF18A, KIF18B, KIF20A, KIF20B, KIF22, KIF23, KIF24, KIF26B, KIF2C, KIF4A, KIFBP, KIFC1, KIRREL1, KIRREL2, KIRREL3, KIT, KLF12, KLHDC8A, KLHL11, KLHL13, KLHL27, KLHL3, KLLN, KNL1, KNSTRN, KNTC1, KPNA2, KREMEN1, KREMEN2, KRT14, KRT6B, LAD1, LAMA4, LAMB1, LAMC1, LANCL2, LAPTM5, LARGE1, LASP1NB, LAT2, LBR, LCTL, LDLRAD2, LDLRAD3, LDLRAD4, LEF1, LEMD1, LEPR, LFNG, LGI3, LGI4, LGR4, LHX2, LHX9, LIFR, LIG1, LIMD1, LIMD2, LIN9, LIPH, LLGL2, LMCD1, LMNB1, LMNB2, LMO7, LMTK1, LNX1, LOXL2, LOXL4, LPAR1, LPAR6, LPCAT2, LPL, LRATD2, LRCH2, LRFN1, LRP1B, LRP2, LRP4, LRRC15, LRRC17, LRRC20, LRRC46, LRRC8C, LRRK2, LRRTM2, LRRTM4, LSAMP, LSR, LTBP2, LUM, LUZP1, LUZP2, LYNX1, LYPD1, LYPD3, LYPD6, LYST, LZTS1, MACIR, MACROD2, MAD2L1, MAF, MAGI1, MAGI3, MAML2, MAML3, MAMSTR, MAN1C1, MAOB, MAP2, MAP2K6, MAP3K1, MAPK10, MARCKS, MARCKSL1, MARVELD1, MASP2, MAST1, MAST4, MATN2, MBNL3, MBOAT1, MBP, MCC, MCM10, MCM2, MCM3, MCM4, MCM5, MCM6, MCM7, MCM8, MCOLN2, MCTP1, MEF2C, MEGF10, MEGF8, MEGF9, MEIS1, MELK, MEX3B, MGAM2, MGAT5B, MGP, MICAL3, MICOS10-NBL1, MIMS1, MIS18A, MIS18BP1, MITF, MKI67, MLLT11, MMP11, MMP15, MMP16, MMP2, MMP8, MND1, MNMIP1, MNS1, MOG, MOXD1, MPDZ, MPHOSPH9, MPP2, MPZ, MRAP2, MRC2, MREG, MRTFB, MSH5, MSI2, MTBP, MTCL1, MTCL2, MTCL3, MTFR2, MVB12B, MXD3, MXRA5, MYB, MYBL1, MYBL2, MYCL, MYCN, MYH10, MYH11, MYH14, MYLIP, MYLK, MYO10, MYO18A, MYO3B, MYO5A, MYO5C, MYORG, MYRF, MYRIP, NACAD, NAGA, NAPEPLD, NAV1, NAV2, NAV3, NBPF10, NCALD, NCAM2, NCAPD2, NCAPD3, NCAPG, NCAPG2, NCAPH, NCK2, NCKAP5, NCOA2, NCOR2, NDC80, NDE1, NDRG2, NDRG4, NDST3, NECTIN3, NEDD9, NEGR1, NEIL3, NEK2, NEK6, NEMP1, NEMP2, NES, NEURL1B, NFATC1, NFATC2, NFIA, NHSL1, NID1, NID2, NIN, NINJ2, NIPAL1, NKAIN2, NKAIN3, NKX2-3, NLGN1, NLGN3, NLGN4X, NMB, NME1-NME2, NME4, NMU, NNT, NODAL, NOS1AP, NOSTRIN, NOTCH1, NOTCH2, NOTCH3, NOVA2, NPAT, NPIPB9, NPR3, NPY1R, NR1D2, NR2F2, NRCAM, NREP, NRG2, NRGN, NRM, NRXN3, NSD2, NTM, NTN3, NTRK2, NTSR1, NUCKS1, NUF2, NUP160, NUSAP1, NUTM2A, NUTM2G, NXN, NXPH3, NYAP1, NYNRIN, ODAD3, OGFRL1, OIP5, OLFML2A, OLFML2B, OLFML3, OLIG1, OPCML, OPHN1, OPRD1, ORC1, OSBPL1A, OSR1, OTUD7A, OTX1, OXTR, P2RX7, P2RY1, P2RY12, PABPC5, PACSIN2, PADI3, PAFAH1B3, PAG1, PAGE5, PAK1, PAK3, PALM, PALM3, PAQR8, PARD6G, PARP1, PARPBP, PAX3, PAX9, PBK, PBLD, PBX3, PCBP4, PCDH10, PCDH18, PCDH20, PCDH7, PCDH9, PCDHA2, PCDHA3, PCDHA5, PCDHA6, PCDHA7, PCDHB10, PCDHB12, PCDHB13, PCDHB14, PCDHB16, PCDHB3, PCDHB4, PCDHB5, PCDHB7, PCDHB8, PCDHGA1, PCDHGA5, PCDHGA6, PCDHGA9, PCDHGB3, PCDHGC4, PCDHGC5, PCLAF, PCNA, PCNT, PCOLCE, PCOLCE2, PCSK1, PCSK5, PCTP, PCYT1B, PDE10A, PDE4B, PDE7B, PDGFD, PDGFRA, PDS5B, PDZD7, PDZRN3, PECR, PEG10, PEG3, PER2, PER3, PEX5L, PFKFB3, PFKFB4, PGAP1, PGCKA1, PGF, PGM2L1, PGM5, PHACTR2, PHF19, PHF21B, PHIP, PHLDB1, PHLPP1, PHTF2, PIANP, PIAS1, PIF1, PIK3IP1, PIK3R1, PIK3R3, PIMREG, PITPNM2, PKMYT1, PKNOX2, PLBD1, PLCB1, PLCD3, PLCE1, PLCH1, PLCL1, PLEKHB1, PLEKHG2, PLEKHG3, PLEKHG5, PLEKHH1, PLEKHS1, PLGLB2, PLK1, PLK2, PLK4, PLLP, PLP1, PLPPR5, PLS3, PLSCR4, PLXND1, PMEPA1, PMP2, PNPLA7, POC1A, POC1B-GALNT4, PODNL1, PODXL, POGLUT3, POLA1, POLA2, POLE, POLE2, POLH, POLK, POLQ, POP1, POU3F2, PPAN-P2RY11, PPFIA4, PPP1R1B, PPP1R3C, PPP2R2B, PRC1, PRDM16, PRELP, PREX1, PRICKLE1, PRICKLE2, PRICKLE4, PRIM1, PRIMA1, PRKCD, PRKD1, PRKD3, PRKDC, PROS1, PRR11, PRR16, PRR5L, PRRC2B, PRRT2, PRRT3, PRSS3, PRSS33, PRSS35, PRTG, PSMA8, PSMC3IP, PSRC1, PTCH1, PTGER4, PTGES, PTGFRN, PTN, PTPN13, PTPRJ, PTPRZ1, PTTG1, PXDN, PXYLP1, PYGL, PYROXD2, QPRT, RAB15, RAB3B, RAB7B, RAC3, RACGAP1, RAD18, RAD21, RAD51, RAD51AP1, RAD54B, RAD54L, RAG1, RAI1, RAMP1, RAMP2, RAP2A, RAPGEF4, RARB, RASA3, RASA4, RASAL1, RASEF, RASGEF1B, RASSF2, RASSF5, RBL1, RBM46, RBMS2, RBMS3, RCAN2, RCAN3, RCBTB2, RCCD1, RCOR2, RCVRN, RDM1, RDX, RECK, RECQL4, REEP2, REL, RELL1, RERE, REV3L, REXO5, RFC2, RFC3, RFC5, RFLNA, RFTN1, RFWD3, RFX7, RGL1, RGMA, RGPD6, RGS12, RGS4, RGS9, RGS9BP, RHBDL2, RHOBTB1, RHOBTB2, RHOJ, RHOU, RHPN2, RIMBP3C, RIN2, RIPOR2, RLBP1, RMI1, RMI2, RNASE1, RNASEH2A, RND2, RNF103-CHMP3, RNF125, RNF130, RNF144A, RNF145, RNF150, RNF152, RNF157, RNF182, RNF39, RNF43, ROBO1, ROCK2, ROPN1, ROPN1B, RPL36A-HNRNPH2, RPP25, RPS6KA5, RRAGB, RRM1, RRM2, RSPH9, RTKN2, RTL8B, RTN1, RTTN, RUBCNL, RUMY1, RUMY2, RUMY3, RUMY4, RUNDC3B, RUNX3, RXRG, S100A1, S100A13, S100B, S1PR5, SAA1, SACK1D, SACS, SALL2, SAMD11, SAMD15, SAMD4A, SAPCD1, SAPCD2, SARDH, SASH1, SASS6, SAT1, SBK1, SCARA3, SCARA5, SCARB2, SCD5, SCEL, SCFD2, SCHIP1, SCIN, SCN1B, SCN2A, SCN3A, SCN8A, SCRG1, SCUBE3, SDC1, SDC3, SDK1, SEC31B, SECISBP2L, SELENBP1, SELENON, SELENOP, SELL, SELPLG, SEMA3B, SEMA3G, SEMA4G, SEMA5A, SEMA6A, SEMA6B, SEMA6D, SEMA7A, SEPTIN11, SEPTIN4, SEPTIN8, SERF1A, SERPINA3, SERPINA5, SESN3, SESTD1, SFN, SFT2D3, SGCA, SGCD, SGK1, SGK3, SGO1, SGO2, SH3BGRL, SH3BP2, SH3D19, SH3PXD2A, SHANK3, SHC2, SHC3, SHC4, SHCBP1, SHF, SHISA7, SHMT1, SHPRH, SHROOM2, SHROOM4, SHTN1, SIRPA, SIRT4, SKA1, SKA2, SKA3, SKI, SKP2, SLAIN1, SLC12A2, SLC16A2, SLC16A8, SLC18A1, SLC22A17, SLC24A2, SLC25A10, SLC26A2, SLC26A4, SLC29A1, SLC30A2, SLC35E2B, SLC35F1, SLC35F3, SLC38A11, SLC38A3, SLC40A1, SLC44A1, SLC4A4, SLC4A8, SLC5A4, SLC5A9, SLCO1A2, SLIT3, SLITRK3, SLITRK5, SMARCA1, SMC1A, SMC2, SMC4, SMTN, SMYD1, SNAI1, SNAI2, SNAP25, SNCAIP, SNED1, SNN, SNX1, SNX10, SNX32, SOBP, SOD3, SORBS1, SORBS2, SORD, SOWAHA, SOX10, SOX2, SOX4, SOX5, SOX6, SOX8, SPAG5, SPARC, SPATA13, SPATA22, SPATA6, SPATA9, SPC24, SPC25, SPDL1, SPDYE10, SPDYE16, SPICE1, SPIN2B, SPIN4, SPINK5, SPINT1, SPOCK1, SPOCK3, SPON2, SPP1, SPRED1, SPRED2, SPRY4, SPSB1, SPTAN1, SPTBN1, SRPX, SRPX2, SSBP2, SSH2, ST3GAL5, ST8SIA1, ST8SIA4, ST8SIA5, STAC2, STAG2, STAG3, STARD5, STARD8, STARD9, STC1, STIL, STK26, STK32B, STKLD1, STMN1, STMN3, STON1, STRIP2, STS, STX1B, STXBP5L, SUCLG2, SUFU, SULF2, SULT1A4, SUSD2, SUSD4, SUSD5, SUV39H1, SUV39H2, SVIL, SYCE2, SYNE2, SYNE3, SYNM, SYNPO2, SYTL4, SYTL5, TAB3, TACC3, TAMALIN, TANC1, TANC2, TBC1D10C, TBC1D16, TBC1D30, TBX2, TBX4, TBXAS1, TCAF1, TCAF2, TCAP, TCF12, TCF19, TCF4, TCF7L1, TCF7L2, TCN1, TDP1, TEAD1, TEDC2, TEF, TENM1, TENT5A, TENT5C, TEP1, TERT, TES, TET1, TF, TFAP2E, TGDS, TGFA, TGFB3, TGFBI, TGFBR3, THEM4, THRA, TIAM1, TICRR, TIE1, TIMELESS, TIMP2, TIPE1, TK1, TLE2, TLE6, TLL2, TLR1, TLR5, TLX1, TMCC2, TMEM100, TMEM106C, TMEM107, TMEM108, TMEM117, TMEM131L, TMEM132A, TMEM144, TMEM171, TMEM190, TMEM212, TMEM229B, TMEM237, TMEM255A, TMEM52, TMEM64, TMEM86A, TMEM98, TMOD2, TMPO, TMPRSS15, TMPRSS2, TMSB15B, TMT1A, TMT1B, TNFRSF11A, TNFRSF21, TNFSF10, TNIK, TNS1, TNS2, TONSL, TOP2A, TOPBP1, TOX3, TP53I11, TP53I3, TP73, TPD52L1, TPH1, TPPP3, TPX2, TRAF3IP3, TRAIP, TRAK1, TRERF1, TRHDE, TRIB1, TRIB2, TRIL, TRIM59, TRIM6, TRIM63, TRIM9, TRIP13, TRO, TROAP, TRPC3, TRPM8, TRPV4, TSHZ1, TSHZ2, TSPAN13, TSPAN14, TSPAN15, TSPOAP1, TSSK4, TTC23L, TTC28, TTC39A, TTF2, TTK, TTPA, TTYH1, TTYH2, TUB, TUBA1A, TUBA1B, TUBA1C, TUBA3C, TUBA4A, TUBA8, TUBB, TUBB1, TUBB2A, TUBB2B, TUBB3, TUBB4A, TUBB4B, TUBB6, TXNDC16, TXNRD3, TYMS, UACA, UBE2C, UBE2T, UBR7, UBXN2A, UCN2, UHRF1, UNC5C, UNC5D, UNC80, UNG, UPK3B, URGCP-MRPS24, USH2A, USP37, USP51, UTRN, VANGL2, VASH1, VASH2, VAX1, VCAN, VGLL3, VGLL4, VIT, VPS37B, VRK1, VWA5A, VWCE, WDHD1, WDR17, WDR62, WDR76, WDR91, WEE1, WNK4, WSCD1, WWP2, WWTR1, XKR5, XRCC2, YPEL1, YPEL2, YPEL4, ZBED6, ZBP1, ZBTB18, ZBTB20, ZC3H11B, ZCCHC24, ZEB1, ZEB2, ZFAND4, ZFTA, ZGRF1, ZHX3, ZKSCAN1, ZMYM1, ZMYM3, ZNF117, ZNF124, ZNF180, ZNF208, ZNF221, ZNF233, ZNF253, ZNF257, ZNF273, ZNF367, ZNF37A, ZNF385D, ZNF43, ZNF431, ZNF436, ZNF443, ZNF445, ZNF491, ZNF492, ZNF503, ZNF519, ZNF536, ZNF551, ZNF559-ZNF177, ZNF587, ZNF618, ZNF66, ZNF678, ZNF695, ZNF703, ZNF704, ZNF714, ZNF724, ZNF730, ZNF81, ZNF829, ZNF85, ZNF90, ZNF92, ZNF93, ZSWIM6, ZWILCH, ZWINT, ZXDA, ZYG11A
Column: JCMM-27-1806-s003.xls-TM_vs_CTR_DN-Gene_name
Caption: S3. In addition, 1681 upregulated and 2510 downregulated genes were identified under ER stress(Table **S4**)  Table S4  Click here for additional data file

Paper: PMC10315853 (part 2 of 3)
